Gene lists read by software from the paper's tables and supplementary files (Rummagene). Names were converted to human gene symbols, whatever the organism studied; row order is not kept.

Genes (9): CAV1, PDPN, MME, S100A4, CD74, C5AR2, CD70, MCAM, FAP
Column: 40364_2020_Article_245.nxml--Marker
Caption: Traditional CAF biomarkers such as α-smooth muscle actin (α-SMA), fibroblast activation protein (FAP), S**1**  List of commonly used biomarkers for CAFsNeutral biomarkers with dual functionsα-SMAS100A4Accomplices: pro-tumorigenesis biomarkersFAPPDGFRα/βPDPNCD70VimentinGPR77CD10CD74Defenders: tumor-suppressive biomarkersCD146CAV1Saa3−

Paper: PMC7661188
